Paper: PMC12324205
Source: Rummagene, which extracts columns of genes from supplementary tables. Genes are given as human symbols even where the study used another organism, and not in the table's order.

Column: media-10.csv--gene_id1
Genes (1225): A2M, ABHD16A, ABHD17A, ABLIM1, ABRAXAS1, ACBD5, ACOT8, ACTL6A, ACTL6B, ACTN1, ADAT3, ADCY3, ADGRE5, ADH1C, AGFG2, AGPAT2, AGRN, AHCYL1, AIFM1, AKAP3, AKR1C2, AKR1C3, AKR7A2, AKR7L, ALAD, ALDH1A2, ALDOC, ALOX15B, ALOX5, ALPG, ALPI, ALPP, ALX3, ANG, ANK1, ANXA2, ANXA5, ANXA8, AP1G2, AP1S3, AP2A1, AP2A2, AP3B1, AP4E1, AP4M1, APAF1, APBA3, APBB3, APLP1, APOA1, APOD, APP, AQR, AREL1, ARF1, ARHGAP26, ARHGEF11, ARHGEF37, ARID1A, ARID3C, ARID4A, ARIH2, ARL6IP5, ARPC2, ARPC3, ARPC5, ARVCF, ASGR2, ASS1, ASXL1, ASXL2, ATE1, ATF2, ATG12, ATG2B, ATG7, ATP1A1, ATP1B2, ATP2A1, ATP2A2, ATP5F1B, ATP5MG, ATP5PD, ATP6AP2, ATP6V1B1, ATP6V1G1, ATP6V1G2, ATRN, ATXN1L, ATXN7, ATXN7L3, AUH, AVP, AXIN1, AZIN1, B3GAT3, B4GALT3, B4GAT1, B9D1, BACH1, BAG3, BAK1, BBOX1, BBS1, BCAS2, BCAS4, BCAT2, BCHE, BCKDHA, BCL10, BCL2L11, BCR, BEST1, BFSP2, BHLHE40, BIN1, BIRC5, BLTP3B, BMP1, BMP10, BMP4, BOK, BRAF, BRD4, BTN3A1, BTN3A2, BUB1, BUB1B, BUB3, C15orf61, C1QB, C1QTNF9, C1QTNF9B, C1R, C1orf174, C2, C8G, CA1, CA11, CACNB4, CACUL1, CAMK2B, CAPN8, CAPNS1, CARNMT1, CASC3, CASP1, CASQ2, CBFA2T2, CBFA2T3, CBLL2, CBR1, CBX4, CBX6, CBX7, CCDC112, CCDC22, CCDC85C, CCDC88B, CCNB1, CCNB2, CCND2, CCND3, CCNDBP1, CCNE2, CCNT2, CD1B, CD2BP2, CD36, CD63, CDC40, CDK1, CDKL1, CDRT15L2, CENATAC, CENPB, CENPX, CEP135, CEP19, CEP20, CEP43, CETN1, CETN3, CFAP410, CFB, CFH, CHAD, CHMP2A, CHN1, CHST3, CHTF8, CHUK, CIAO1, CINP, CKB, CLDND1, CLEC4M, CLIC2, CLOCK, CLP1, CLTB, CNOT1, CNOT3, COBL, COCH, COL4A1, COL4A2, COPE, COQ9, COX4I1, COX5B, COX6B1, COX6C, COX7A2, COX7A2L, COX7C, COXFA4, CPLX1, CPSF4, CRB3, CREG1, CRIPTO, CRISP2, CRYAB, CRYGC, CSDE1, CSH2, CSNK1A1L, CST2, CST4, CST7, CSTF2T, CTDSP2, CTDSPL, CTIF, CTNND1, CTSA, CTSD, CYBB, CYP1A1, CYP26A1, CYP3A5, CYRIA, CYTH3, DARS1, DCAF8L1, DCK, DCN, DCTN3, DCTN6, DDAH1, DDX25, DEAF1, DEF6, DEMA1, DENND4B, DENR, DEPDC5, DFFB, DGAT1, DHH, DIRAS1, DKK1, DLD, DMXL1, DMXL2, DNAJA2, DNAJB5, DNAJC13, DOC2A, DOCK3, DOK2, DPCD, DPEP1, DPEP2, DPYSL4, DRD2, DUSP11, DUSP14, DVL2, DYNC1I1, DYNC1LI2, E2F3, E2F5, E2F6, EAF1, ECD, ECEL1, EED, EFCAB14, EGLN2, EID2B, EIF2S1, EIF3CL, EIF3D, EIF3F, EIF3G, EIF3J, EIF4E, EIF4E2, EIF4EBP2, ELL3, EMC8, EMID1, EML1, EML2, ENC1, ENDOD1, ENO1, ENO2, ENPP6, ENTPD5, EPB41, EPN2, EPOP, EPRS1, ERAL1, ERCC1, ERLIN2, ETFA, ETHE1, EVI5, EXOC3, EXOC5, EZR, FABP4, FADS1, FAM13A, FAM168B, FAM170A, FAM171A2, FAM193B, FAM20B, FAM221B, FAM234B, FAM89A, FAM90A1, FANCG, FBP1, FCGR2A, FCGR3A, FCN1, FCN2, FER, FGB, FGF2, FGF3, FGFR1, FGR, FHIP1A, FHIP1B, FHIP2A, FIBP, FKBP6, FKTN, FOS, FOSL2, FOXD4L6, FOXJ1, FOXN3, FOXP2, FOXP4, FRAT2, FRMD3, FTH1, FTL, FUCA1, FUNDC2, FUZ, FXYD1, FZD6, GAB1, GABARAP, GABPA, GABPB2, GADD45B, GAK, GALT, GAPDHS, GATAD1, GCFC2, GDF11, GEMIN2, GET3, GFAP, GFOD1, GFOD2, GFPT2, GINS1, GIP, GLCE, GLI4, GLRX3, GLUD1, GMNN, GNA14, GNAI3, GNAO1, GNAT3, GNB3, GNB5, GNPAT, GNPDA2, GOLIM4, GON7, GOSR1, GOSR2, GP1BB, GPANK1, GPS2, GRAMD1C, GRAP2, GRB2, GRN, GSK3A, GSN, GSTA1, GSTA2, GSTA4, GSTM2, GSTT2, GSTT2B, GTF2A2, GTF2E2, GTF2F2, GTF2H2C, GUCY1B1, GUSB, GYG2, GYPA, GYPB, GYS1, H1-3, H2AC11, H2AX, H2AZ1, HACD1, HAUS2, HAUS5, HAX1, HBD, HBE1, HCK, HDAC3, HEPACAM2, HEXA, HEXIM1, HEXIM2, HEY2, HGS, HIP1, HIP1R, HLA-DQB2, HLA-DRA, HMGN2, HMMR, HMOX1, HNRNPA1, HNRNPL, HNRNPR, HOXA1, HOXB5, HOXC4, HPRT1, HPS5, HPX, HSBP1, HSD17B6, HSD3B1, HSP90AA1, HSP90AB1, HSPA12A, HSPA14, HSPA1B, HSPA5, HSPA8, HSPB1, HSPD1, HTATSF1, HTRA2, HUS1, HYKK, IDE, IER2, IFI30, IFI35, IFIT2, IFNA1, IFNA10, IFNA14, IFNA17, IFNA21, IFNA4, IFNA5, IFNB1, IFNGR1, IFNW1, IFRD1, IGF2, IGLL1, IGSF8, IKZF2, IL12A, IL18RAP, IL2, IL6R, IMPDH1, IMPDH2, ING5, INHA, INHBA, INSIG1, IPO7, IPO8, IQCE, IRAK2, ISG15, ITGA4, ITGA5, ITGAV, ITGB1, ITGB4, ITLN1, ITM2A, ITPR1, JCHAIN, JUN, KAT7, KAT8, KATNA1, KCNA2, KCNC4, KCNIP4, KCTD9, KDELR3, KDM1A, KDM2A, KDM4A, KERA, KHDRBS3, KIF27, KIF2A, KIF5C, KLF13, KLHL2, KLHL41, KLRG2, KPNA3, KPNA4, KPNA6, KPTN, KRABD3, KRAS, KRIT1, KRT1, KRT10, LAMTOR5, LANCL1, LARP6, LATS1, LCP1, LDHB, LDHC, LDLRAD4, LDOC1, LEFTY1, LGALS1, LGALS8, LGALS9, LGI1, LIG3, LILRA1, LILRA3, LIN52, LIN7A, LINGO2, LIPF, LMNA, LMX1B, LPXN, LRCH4, LRG1, LRIG2, LRP6, LRRC49, LRRN2, LRRTM2, LUC7L3, LY6G6C, LYPD3, MAFF, MAFG, MAGEA1, MAGEA10, MAGEA4, MAGEB16, MAGEB3, MAGEB4, MAGEE1, MAN1A2, MANSC1, MAP2, MAP2K3, MAP3K5, MAP4K5, MAPK11, MAPK13, MAPK8, MAS1, MATN2, MATN4, MBD3, MBD3L1, MBLAC1, MBNL2, MCM3AP, MCOLN3, MCRIP1, MCUR1, MDM4, MECOM, MED19, MED24, MED26, MED6, MED7, MEIOC, MEIS2, MEIS3, MEOX1, METTL15, METTL18, MEX3A, MFN2, MGRN1, MICALL2, MIF4GD, MINK1, MLXIPL, MMP10, MMP2, MMP7, MMRN1, MOB2, MORC1, MPC2, MPDZ, MPG, MPHOSPH10, MPP3, MPPED1, MPZL3, MRPL3, MRPS14, MSL3, MT-CO1, MT-CO2, MT-CO3, MT-CYB, MT-ND1, MT-ND2, MT-ND3, MT-ND5, MTA2, MTCL2, MTERF1, MTHFD2, MTX2, MYBL1, MYBL2, MYBPHL, MYC, MYCL, MYH1, MYH6, MYH8, MYL1, MYL12B, MYL2, MYO1C, MYOG, N4BP1, N4BP3, NAA35, NABP2, NAT2, NCK1, NCK2, NCOR1, NDC80, NDUFA1, NDUFA10, NDUFA7, NDUFAB1, NDUFB1, NDUFB10, NDUFB2, NDUFB3, NDUFB4, NDUFB5, NDUFB8, NDUFC2, NDUFS2, NDUFS3, NDUFS4, NDUFS5, NDUFS6, NDUFS7, NDUFS8, NEBL, NEFL, NEFM, NEMP1, NFE2L1, NFIC, NFKBIE, NME4, NOL4, NOP56, NOS1AP, NPHP1, NPM1, NPPA, NPTXR, NR2F1, NR2F6, NRBF2, NRBP1, NRBP2, NSA2, NTAQ1, NTM, NUP50, NUPR1, NXPH2, OAZ3, OBP2B, ODAD3, OFD1, OGT, OIP5, OPHN1, OR6C70, ORC5, ORM1, OSM, OXT, P4HA1, P4HA2, PABPC1, PACSIN2, PAF1, PALM, PAPLN, PAPSS2, PARN, PARP1, PBLD, PCCB, PCDH17, PCNA, PDCD10, PDE4B, PDGFC, PDGFRA, PDGFRB, PDHA1, PDHX, PDLIM1, PENK, PER1, PER2, PEX13, PEX14, PEX7, PFDN1, PFDN6, PFKM, PGAM2, PHAF1, PHETA2, PHF1, PHF14, PHGDH, PHKG2, PIGN, PIK3C2A, PIK3CD, PIK3R2, PIM1, PKNOX1, PLA2G10, PLA2G4B, PLAT, PLAU, PLOD3, PLPP2, PLPP3, PLRG1, PLS3, PLSCR1, PLXNA2, PMM2, PMS1, PNLIP, PNMT, PODXL, POLA1, POLB, POLR1A, POLR1C, POLR1D, POLR1G, POLR2D, POLR2J2, POLR3A, POLR3D, POLR3G, POLRMT, PON3, POP4, POP7, POR, POTEC, POTEI, PPIH, PPP1CC, PPP1R11, PPP1R12A, PPP1R37, PPP1R3C, PPP1R3D, PPP2R2B, PPP3CB, PPP4R3B, PPP6C, PPP6R2, PQBP1, PRAMEF5, PRB1, PRKAB2, PRKAG2, PRKAR1A, PRKAR2A, PRKAR2B, PRMT2, PRODH, PROS1, PRPF3, PRPF40A, PRPF6, PRSS23, PSG1, PSMA7, PSMB4, PSMB5, PSMC3IP, PSMD11, PSMD12, PSMD14, PSMD3, PSMD9, PTCD1, PTPDC1, PTPRF, PTPRN, PTTG1, PYGB, RAB27B, RAB38, RAB3IL1, RAB40A, RAB40AL, RAB8A, RABGGTB, RAD1, RAD17, RAD51C, RAD51D, RAD9A, RAF1, RALB, RAMP1, RAP2A, RARA, RARB, RBFOX3, RBL1, RBM46, RBPJ, RCCD1, REG1A, REV3L, RFPL2, RFPL3, RFPL4A, RFXANK, RGPD3, RGPD8, RGS12, RGS20, RGS9, RHBDL1, RHOBTB3, RHOC, RHOD, RNASE3, RNASEH2A, RNASEH2C, RNF13, RNGTT, RNH1, RNMT, RNPEPL1, ROGDI, ROPN1B, RPA2, RPGR, RPLP1, RPN1, RPN2, RPP14, RPP40, RPRD2, RPS17, RPS2, RPSA, RRAGA, RRP8, RSL1D1, RSPH3, RTL8A, RTL8B, RTL8C, RTN3, RUNDC3A, S100A8, S100A9, S100PBP, SAP18, SAP30, SBF1, SCAF4, SCGN, SCOC, SDCBP, SDHAF1, SEC22B, SEC24A, SEC24B, SEC24D, SEC31A, SECTM1, SEMA7A, SEMG1, SERPINA1, SERPINA5, SETD1A, SF3B1, SFI1, SFTPC, SGCE, SGPL1, SH2B2, SH3BP5, SIAH2, SIGLEC5, SIN3B, SIPA1L1, SKAP2, SKI, SKIL, SLC22A23, SLC22A5, SLC25A16, SLC25A17, SLC25A5, SLC25A6, SLC2A3, SLC33A1, SLC43A1, SLC4A2, SLC8A2, SLC9A6, SLU7, SMAD9, SMARCA5, SMC2, SMC5, SMNDC1, SMR3B, SNAI1, SNAP23, SNAP29, SNAPC1, SNAPC2, SNAPC5, SNN, SNRK, SNRNP200, SNRNP70, SNRPA, SNRPA1, SNRPB, SNRPB2, SNRPC, SNUPN, SNX22, SNX4, SOX1, SOX14, SOX2, SOX5, SP6, SPA17, SPAG9, SPINDOC, SPINT2, SPOP, SPRY2, SPTLC1, SRC, SRP19, SRP72, SRPRA, SRSF10, SS18L1, SSB, STAM2, STAT5A, STBD1, STK17B, STK25, STN1, STRN, STX10, STX11, STX16, STX6, STX7, STXBP3, SULT2B1, SUPT3H, SUPT5H, SUPT7L, SURF6, SUV39H1, SVIL, SYCE3, SYF2, SYNCRIP, SYNJ2, SYNM, SYP, SYT2, SYT5, TACC1, TADA2A, TADA3, TAF4, TAF5L, TBC1D23, TBL1X, TBX18, TCAF2, TCF3, TCF4, TEAD1, TEAD3, TECPR2, TEX28, TFDP2, TFEC, TFPT, TGFB3, TGOLN2, TH, THAP9, THBS1, THOC1, THOC5, TIMP1, TIMP2, TK1, TK2, TLR5, TMCO6, TMEM120B, TMEM260, TMEM63A, TNF, TNFRSF10B, TNFRSF13B, TNFRSF8, TNFSF11, TNIP1, TNIP3, TNKS, TOMM20L, TOMM40, TOP3B, TOX4, TPD52L2, TPM1, TPM3, TPST1, TPT1, TRAF3IP2, TRAF5, TRAK2, TRAPPC13, TRAPPC2B, TRAPPC3, TRAPPC6A, TRERF1, TRIAP1, TRIM10, TRIM13, TRIM16, TRIM24, TRIM27, TRIM3, TRIM44, TRIM49, TRUB2, TSC1, TSC22D2, TSHB, TSPAN11, TSPAN2, TSPAN3, TTI1, TTLL1, TUBAL3, TUBB, TUBB4A, TULP3, TXNDC9, TYRO3, U2SURP, UBC, UBE4B, UBL4A, UBOX5, UCK2, UFL1, UGT1A7, UGT1A9, UIMC1, ULK1, UMAD1, UNC119B, UNC13B, UQCRB, URI1, USO1, USP11, USP20, USP27X, VAPB, VAV1, VEGFA, VIL1, VIM, VNN2, VPS11, VPS25, VPS26A, VPS26C, VPS39, VSIG8, VTN, VWA5A, VWA8, WASL, WDHD1, WDR37, WDR4, WDR46, WDR47, WDR83, WIZ, WNT3A, WNT7A, WNT9B, WWP2, XRCC2, XRCC4, XRCC5, XRCC6, YDJC, YEATS4, YES1, YJU2B, YPEL1, ZBED1, ZBTB14, ZBTB39, ZBTB42, ZBTB43, ZBTB5, ZC3H13, ZC3H3, ZC4H2, ZDHHC5, ZFP41, ZFPL1, ZFX, ZFYVE9, ZMAT3, ZNF197, ZNF253, ZNF264, ZNF316, ZNF44, ZNF562, ZNF597, ZNF646, ZNF785, ZNF888, ZNHIT1, ZPR1, ZSWIM8, ZW10, ZWINT

Column: media-10.csv--gene_id2
Genes (1924): A1BG, A2ML1, ABCD4, ACAA1, ACIN1, ACOT12, ACTA1, ACTB, ACTG1, ACTN3, ACTN4, ACTR1A, ACTR1B, ACTR3, ADAM15, ADAM22, ADAMTS12, ADAT2, ADGRE2, ADGRE5, ADH1B, ADRM1, AEBP2, AFF1, AFTPH, AGAP3, AGGF1, AGRP, AHCYL2, AIMP1, AIMP2, AIPL1, AIRIM, AKAP13, AKAP7, AKIRIN2, AKR1C1, AKR1C4, AKR7A3, AKR7L, AKT1S1, AKT3, AKTIP, ALCAM, ALDH2, ALDOA, ALKBH2, ALPG, ALPI, ALPP, AMDHD2, AMOTL1, AMPH, ANAPC1, ANAPC16, ANAPC5, ANKHD1, ANKMY2, ANKRD11, ANKRD12, ANKRD13B, ANKRD27, ANKRD28, ANKRD44, ANKRD46, ANKRD52, ANKRD9, AP1B1, AP1M2, AP1S1, AP1S2, AP2B1, AP2M1, AP3D1, AP4E1, AP4S1, APBA1, APBB2, APEX1, APLF, AQR, ARC, ARCN1, ARF5, ARF6, ARHGAP24, ARHGAP26, ARHGAP42, ARHGEF35, ARID3A, ARID3B, ARL4C, ARMC8, ARPC1B, ARPC2, ARPC5, ASAP3, ASH2L, ASNSD1, ATE1, ATF2, ATF7, ATG10, ATG13, ATG14, ATG16L1, ATG3, ATG5, ATP1B1, ATP2A2, ATP2B1, ATP2B2, ATP2B3, ATP2B4, ATP5F1A, ATP5F1B, ATP5F1C, ATP5F1D, ATP5IF1, ATP5MC1, ATP5ME, ATP5MF, ATP5PB, ATP5PD, ATP5PF, ATP5PO, ATP6V0C, ATP6V0D1, ATP6V1A, ATP6V1B1, ATP6V1B2, ATP6V1C2, ATP6V1D, ATP6V1E1, ATP6V1E2, ATP6V1F, ATP6V1G1, ATPAF1, ATXN3, ATXN7, ATXN7L1, ATXN7L2, ATXN7L3, AVIL, B3GAT3, B3GLCT, B9D2, BABAM1, BACH2, BAHD1, BAP1, BATF3, BCAS2, BCHE, BCL2, BCL2L14, BCL2L2, BCL7A, BCL7B, BEND3, BEND7, BET1, BET1L, BFSP1, BIN2, BIN3, BIRC2, BLM, BLTP2, BMAL1, BMI1, BMP2K, BMP7, BOLA1, BRAF, BRD1, BRD3, BRIX1, BRMS1L, BSG, BSPRY, BST2, BTBD10, BTG3, BTN3A3, BTNL8, BTRC, BUB1, C19orf25, C1QBP, C1QC, C1QTNF2, C1QTNF9, C1QTNF9B, C1S, C1orf198, C2CD2, C4BPB, C8orf82, CA10, CABLES1, CACNB3, CACTIN, CADM4, CALCRL, CALML3, CALR, CAMK2G, CAMSAP2, CAPN1, CARD10, CARD14, CASKIN2, CASP2, CASP3, CAV3, CBFA2T3, CBL, CBLL2, CBR3, CBX3, CBX5, CBX6, CBX7, CCDC102A, CCDC107, CCDC12, CCDC146, CCDC18, CCDC191, CCDC32, CCDC40, CCDC51, CCDC74B, CCDC86, CCDC9, CCDC90B, CCL22, CCM2, CCNA2, CCNB2, CCNC, CCNL2, CCNT1, CCNT2, CCT2, CCT3, CCT4, CCT7, CCT8, CD209, CD2BP2, CD320, CD55, CD7, CD96, CDC20, CDC27, CDC37, CDC37L1, CDC40, CDC50B, CDC73, CDCA8, CDH1, CDH13, CDK1, CDK14, CDK19, CDK2, CDK3, CDK4, CDK5RAP3, CDK8, CDKL4, CDKN1B, CDRT15, CDT1, CENPA, CENPC, CENPE, CENPL, CENPM, CENPS, CENPU, CEP170, CEP20, CEP350, CEP68, CEP72, CEP83, CER1, CERS2, CES2, CETN1, CFHR3, CHCHD3, CHCHD4, CHCHD5, CHCHD6, CHD3, CHD4, CHDH, CHERP, CHMP2B, CHN2, CHRNB3, CHSY1, CHURC1, CIAO2A, CIAO3, CIAPIN1, CKM, CKS1B, CKS2, CLASRP, CLCC1, CLDND1, CLEC12A, CLEC2D, CLINT1, CLK2, CLTA, CLTB, CLTC, CMTR2, CNDP1, CNN2, CNOT11, CNOT12, CNPY3, CNPY4, COL1A2, COL5A2, COLGALT2, COMMD1, COMTD1, COP1, COPA, COPB1, COPB2, COPZ1, COX4I1, COX5A, COX6A1, COX6C, COX7A2, COX7C, CPLANE2, CPLX2, CPNE2, CPSF2, CPSF3, CPZ, CRCP, CREB3, CREB5, CREBZF, CRHBP, CRIM1, CRLF3, CROT, CRP, CRYAB, CRYGB, CSNK1A1, CSNK1D, CSNK2A2, CST1, CSTF3, CSTPP1, CT55, CTDSP1, CTDSPL, CTNNB1, CTNNBIP1, CTSO, CWF19L2, CXXC1, CXorf58, CYBA, CYCS, CYP2C18, CYP3A43, CYRIB, CYTH1, DAAM1, DAAM2, DAB2IP, DAG1, DAPK1, DAXX, DBN1, DCAF17, DCAF8, DCP1A, DCP1B, DCTN2, DCTN5, DCTN6, DDAH2, DDOST, DDRGK1, DDX19A, DDX19B, DDX21, DDX24, DDX25, DDX31, DDX46, DEF8, DENND10, DEPDC1, DEPDC1B, DERA, DERL2, DET1, DEUP1, DFFA, DGUOK, DHRSX, DHX8, DKC1, DKK4, DLAT, DLD, DNAAF3, DNAJA1, DNAJB1, DNAJB2, DNAJB4, DNAJB8, DNAJC14, DNAJC2, DNAJC28, DNAJC8, DOC2B, DOCK11, DOCK6, DOCK8, DPEP3, DPF1, DPF2, DPF3, DPY19L1, DPYSL2, DPYSL3, DPYSL5, DR1, DSCC1, DSG4, DUSP22, DUSP8, DVL1, DVL3, DYNC1I1, DYNC1LI1, DYNC2I2, DYNLRB1, DYNLT1, DYNLT2B, DYNLT3, E2F2, EAF1, EAF2, EBNA1BP2, ECHDC2, ECSIT, EED, EEF1A1, EEF1A2, EEF1E1, EEF2K, EEF2KMT, EFCAB11, EFCAB7, EFEMP1, EGFL6, EGR2, EHMT1, EHMT2, EID2, EIF2S3, EIF3C, EIF3D, EIF3E, EIF3F, EIF3H, EIF3I, EIF3M, EIF4A3, EIF4E, EIF4EBP2, EIF4ENIF1, EIPR1, ELL2, ELMO1, ELOVL2, ELP1, ELP3, EMC4, EMILIN1, EML4, EMSY, ENDOG, ENKD1, ENO2, ENO3, ENTREP1, EPB41L3, EPB41L4B, EPC1, EPC2, EPDR1, EPM2A, EPN2, EPN3, EPRS1, EPSTI1, ERC1, ERCC3, ERCC4, ERP44, ESPL1, ESRP1, ESS2, ESYT2, ETNK1, EVA1A, EXOC1, EXOC2, EXOC3, EXOC6, EXOC6B, EXOC7, EXOC8, EZH1, F11R, F5, FAAP20, FAAP24, FAM117B, FAM13C, FAM170A, FAM171B, FAM193A, FAM221B, FAM90A1, FANCA, FASTKD2, FBLN5, FBP2, FBXL2, FBXL8, FBXW11, FBXW8, FCGR2B, FCGR2C, FCGR3B, FCGRT, FCN1, FEN1, FERD3L, FGFR2, FGFRL1, FGL1, FHL2, FKBP14, FKBP9, FLOT2, FLT1, FOS, FOXJ2, FOXP2, FOXR1, FOXR2, FRAT1, FRMD5, FTL, FTSJ1, FTSJ3, FUNDC1, FYCO1, FYN, FZD10, GAB2, GABPA, GABPB1, GAK, GALNT10, GALNT2, GAPDH, GAREM1, GATAD2A, GDF5, GDPD1, GEMIN4, GEMIN6, GEMIN7, GEMIN8, GET1, GET4, GFOD1, GFPT1, GGNBP2, GH1, GID4, GID8, GINM1, GINS2, GLB1, GLMP, GLUD2, GMDS, GNAI1, GNAI2, GNAI3, GNAT2, GNB1, GNB5, GNG10, GNG2, GNGT1, GNL2, GNL3, GON7, GOSR1, GOSR2, GPATCH1, GPATCH11, GPN3, GPR161, GPR50, GPS2, GRAMD2B, GRAP2, GSK3A, GSK3B, GSN, GSTA1, GSTA2, GSTA3, GSTA5, GSTM4, GTF2B, GTF2E1, GTF2H4, GTPBP3, GYG2, H1-2, H1-3, H1-7, H2AC11, H2AC20, H2AC21, H2AZ1, H2BC1, H2BC17, H2BC3, H3C1, HACD2, HAPLN3, HAUS4, HAUS7, HDAC1, HDAC11, HDAC2, HDIP1, HECTD3, HEG1, HEXB, HEXIM1, HEY1, HIF1A, HIP1, HLA-DOA, HLA-DRB5, HLA-E, HMG20A, HMG20B, HMMR, HNRNPA1, HNRNPA1L2, HNRNPC, HNRNPU, HOXA3, HOXC4, HOXC9, HP1BP3, HSD17B12, HSD3B2, HSP90AB1, HSPA1L, HSPB6, HSPB8, HSPBAP1, HSPBP1, HTATSF1, HTR3C, HTR3E, HUS1, HUS1B, HYCC1, IARS1, ICA1, ID1, IDI2, IER5, IFFO2, IFI44L, IFIT1, IFIT3, IFNA1, IFNA14, IFNA16, IFNA17, IFNA2, IFNA4, IFNA6, IFNA7, IFNA8, IFNAR1, IGBP1, IGFBP1, IGFBP2, IGFBP5, IGLL5, IK, IKBKG, IKZF1, IKZF5, IL13RA2, IL17A, IL18, IL1R2, IL36R, IL6ST, IMMT, IMP3, INA, INAVA, INCENP, ING1, ING2, ING3, INIP, INPP5A, INSL6, IPO9, IPPK, ISG15, ITGA6, ITGA7, ITGAV, ITGB1, ITGB1BP1, ITGB5, ITLN2, ITSN2, JADE2, JADE3, JARID2, JAZF1, JMY, JRK, JUN, JUND, KANSL3, KARS1, KAT14, KAT2A, KAT2B, KAT6A, KAT6B, KATNB1, KATNBL1, KBTBD2, KBTBD4, KCNAB2, KCNC3, KCNC4, KCNIP2, KCNJ8, KCNS3, KCTD17, KDM3B, KDM4B, KDM8, KERA, KHDRBS2, KIAA0753, KIAA1549, KIF13A, KIF14, KIF2C, KIF5A, KIF5B, KIF5C, KIFC1, KIFC3, KLC1, KLC2, KLC4, KLHL15, KLHL2, KLHL22, KLHL25, KLHL36, KLHL40, KLHL8, KLK10, KLK9, KNTC1, KPNA1, KPNA3, KPNB1, KRT10, KRT2, LACRT, LAGE3, LAMP1, LAMTOR1, LAMTOR3, LAMTOR4, LARP4, LARS1, LATS2, LCLAT1, LCOR, LCP1, LDB3, LDHA, LDHC, LEFTY2, LEMD3, LENG9, LEO1, LGALS9B, LGALS9C, LHX6, LIG4, LILRA3, LILRB1, LIMA1, LIN37, LIN52, LIN54, LIN7A, LIN7B, LIN7C, LINGO1, LINS1, LIPG, LIPH, LIPN, LLPH, LMNB2, LPAR3, LRCH1, LRIG1, LRP6, LRRC27, LRRC49, LRRCC1, LRWD1, LSG1, LSM10, LSM11, LSM12, LSM7, LYRM2, LZTS2, MAB21L1, MAB21L2, MACO1, MACROD1, MAD2L2, MADCAM1, MAEA, MAFB, MAFF, MAFK, MAGEA1, MAGEA4, MAGEB10, MAGEC2, MAGEE1, MAGI2, MAGI3, MAK16, MALT1, MAML1, MAP1LC3A, MAP2K6, MAP3K15, MAP3K4, MAP7D1, MAPK12, MAPK6, MAPKAPK3, MAPT, MARCHF9, MARK2, MARK3, MARS1, MATN1, MAX, MBD2, MBD3, MBNL1, MBTD1, MCIDAS, MCL1, MCOLN1, MCTS1, MDK, MDM2, MED1, MED10, MED11, MED12L, MED13, MED13L, MED14, MED16, MED17, MED18, MED19, MED20, MED22, MED23, MED26, MED28, MED29, MED4, MED6, MED7, MED8, MEIS1, MEOX2, MEPCE, MET, METRN, METTL1, METTL23, MGRN1, MICAL2, MID1, MID2, MIER1, MIER3, MIF4GD, MIGA2, MIIP, MIS18BP1, MKLN1, MLH1, MLLT1, MLX, MMP14, MMP3, MMP7, MMP9, MMS19, MND1, MOB1B, MON1A, MORC2, MPC1, MPHOSPH8, MPPED2, MRAP2, MREG, MRM1, MRPL1, MRPL15, MRPL18, MRPL38, MRPL39, MRPL4, MRPL52, MRPS17, MRPS18C, MRPS22, MRPS25, MRPS30, MSL1, MSN, MSRA, MT-CO2, MT-CO3, MT-CYB, MT-ND1, MT-ND4, MT-ND5, MTA1, MTCL1, MTDH, MTERF3, MTF2, MTHFD2L, MTMR1, MTTP, MXRA7, MYBL2, MYH10, MYH14, MYH15, MYL5, MYL6, MYL6B, MYO18A, MYO1E, MYO5C, NAA20, NAA30, NACAD, NANOS2, NAPA, NAPB, NAPG, NAPSA, NARF, NCAPG2, NCK1, NCOA1, NCOA4, NCOA7, NDRG1, NDUFA1, NDUFA12, NDUFA13, NDUFA2, NDUFA3, NDUFA5, NDUFA6, NDUFA7, NDUFA8, NDUFA9, NDUFAB1, NDUFAF1, NDUFAF4, NDUFB1, NDUFB11, NDUFB2, NDUFB3, NDUFB4, NDUFB5, NDUFB6, NDUFB7, NDUFB8, NDUFB9, NDUFC2, NDUFS1, NDUFS2, NDUFS3, NDUFS4, NDUFS6, NDUFS7, NDUFS8, NDUFV1, NDUFV2, NDUFV3, NECAB3, NECAP2, NEFH, NEFM, NELL1, NELL2, NEMP1, NES, NEU4, NEXN, NFATC1, NFE2L2, NFE2L3, NFIB, NFKBIA, NFRKB, NFX1, NGRN, NHERF2, NHSL1, NIF3L1, NIN, NIP7, NIPSNAP1, NKAP, NKRF, NMD3, NME2, NME3, NMI, NOC4L, NOP2, NOP56, NPHP4, NPM2, NPM3, NPRL2, NPRL3, NR2F2, NRG1, NSMCE3, NUB1, NUDCD3, NUDT12, NUP155, NUP50, NXN, NYNRIN, OAZ2, OAZ3, OBI1, OBP2A, ODAD4, ODC1, OPCML, OR1M1, OR51E2, ORC3, ORM2, OSBP2, OSBPL1A, OSBPL3, OSBPL6, OSGEP, OSTM1, OTUD4, P2RX4, P2RY8, P3H2, P4HB, PABPC3, PACS1, PACSIN2, PACSIN3, PAIP1, PAK4, PALM2AKAP2, PALS1, PAPSS1, PARP1, PARP2, PBK, PBX1, PBX2, PBX4, PCCA, PCDHAC2, PCED1B, PCF11, PCM1, PCMT1, PCNA, PCSK1N, PDCL3, PDE4D, PDGFRB, PDHA1, PDHB, PDIA3, PDIK1L, PDK3, PDP1, PDRG1, PDZK1, PDZRN3, PEG10, PELI1, PENK, PEX11B, PEX19, PEX39, PEX7, PFDN1, PFDN2, PFKP, PGAM1, PGAM4, PGCKA1, PHACTR2, PHACTR4, PHC1, PHC3, PHF1, PHF12, PHF19, PHF7, PHKA1, PHKB, PHYH, PI4KB, PICALM, PIGH, PIGL, PIK3AP1, PIK3C2B, PIK3CB, PIK3R3, PITPNM1, PITPNM2, PITPNM3, PITX2, PKMYT1, PLAUR, PLCL2, PLEKHA6, PLEKHH2, PLEKHJ1, PLOD1, PLPP3, PLPPR1, PLRG1, PLS1, PMF1, PML, PMM1, PNKP, PNLIPRP2, PNPLA2, PNPO, PODXL2, POLA2, POLB, POLD1, POLD2, POLE3, POLL, POLR1A, POLR1B, POLR1C, POLR1D, POLR1F, POLR2A, POLR2B, POLR2F, POLR2H, POLR2J, POLR2J2, POLR3A, POLR3B, POLR3C, POLR3F, POLR3G, POLR3GL, POLR3H, POLR3K, PON1, POP4, POP5, POTED, POTEE, POTEF, POU2AF1, PPFIBP2, PPIH, PPIL1, PPIL3, PPM1K, PPP1CA, PPP1CC, PPP1R10, PPP1R12B, PPP2CA, PPP2R3C, PPP3CC, PPP4R2, PPP6R1, PPP6R2, PPP6R3, PRAMEF4, PRDM14, PRELID1, PRICKLE3, PRIM2, PRIMA1, PRKAB1, PRKACB, PRKAR1A, PRKAR2A, PRKRIP1, PRMT5, PRMT7, PRMT9, PRPF19, PRPF4, PRPF40B, PRPF6, PRR20C, PRRC2B, PRTFDC1, PSG8, PSMA3, PSMA5, PSMA6, PSMA8, PSMB10, PSMB2, PSMB3, PSMB8, PSMC1, PSMC2, PSMC3, PSMC4, PSMC5, PSMC6, PSMD10, PSMD12, PSMD13, PSMD14, PSMD4, PSMD6, PSMD7, PSMD8, PSME3IP1, PSME4, PTAR1, PTDSS1, PTGFRN, PTPN11, PTPN23, PTPRJ, PTTG1IP, PUM3, PYGL, PYGM, PYM1, QARS1, QPRT, RAB11B, RAB32, RAB3IP, RAB40AL, RAB40B, RAB43, RAB5C, RAB6B, RAB8B, RABGGTB, RAD1, RAD51B, RAD51C, RAD51D, RAD54L, RAI14, RANBP1, RANBP9, RAP1GDS1, RAPGEF5, RARA, RARG, RARS1, RAVER1, RBAK, RBBP4, RBBP7, RBFA, RBFOX2, RBM22, RBM26, RBM28, RBM39, RBM47, RBM5, RBM7, RBM8A, RBP4, RCAN1, RCAN2, RCC1, RCC1L, RCCD1, RCOR1, RDX, RECQL, REEP5, REG1B, REL, RELB, RELCH, RETREG3, RFC2, RFC4, RFC5, RFPL1, RFPL3, RFPL4B, RFX1, RFX5, RFXAP, RGPD2, RGPD4, RGS19, RGS3, RGS6, RHNO1, RHOA, RHOBTB1, RHOBTB2, RHOT2, RIBC1, RING1, RMDN2, RMDN3, RMND5A, RMND5B, RNASE1, RNASE3, RNASE7, RNASEH2B, RNASEH2C, RNF220, RNF41, RNH1, RNMT, RNPC3, ROGDI, ROPN1, RPA1, RPA3, RPAIN, RPAP2, RPE, RPF2, RPGRIP1L, RPL11, RPL15, RPL17, RPL18, RPL18A, RPL23A, RPL24, RPL27A, RPL3, RPL32, RPL35, RPL9, RPLP0, RPN2, RPP21, RPP30, RPRD1B, RPS2, RPS21, RPS3, RPS3A, RPSA, RPTOR, RPUSD4, RRAGD, RRN3, RRP15, RRS1, RSF1, RSPH14, RTKN2, RTN1, RTN2, RTN4, RUNDC3B, RUVBL1, RUVBL2, RXYLT1, RYBP, S100A10, S100A9, S1PR2, SACK1D, SACK1G, SAMM50, SAMTOR, SAP30, SART1, SAXO5, SAXO6, SAYSD1, SCAMP1, SCARA3, SCG5, SCGN, SCN2B, SCNN1D, SCYL1, SDC1, SDCBP2, SDHAF1, SEC22B, SEC23A, SEC23B, SEC24A, SEC24C, SEMA6A, SEMG1, SEMG2, SEPSECS, SEPTIN3, SERPINA12, SERPINB2, SERPINE2, SERTAD4, SETD4, SETD9, SF3A1, SF3A2, SF3A3, SF3B1, SF3B2, SF3B4, SF3B6, SFSWAP, SFTPC, SGCZ, SGF29, SGSM2, SH3KBP1, SHARPIN, SIGLECL1, SIN3B, SIRT1, SKA1, SKAP1, SKIL, SKP1, SKP2, SLAMF7, SLC1A5, SLC23A3, SLC25A1, SLC25A3, SLC25A41, SLC2A14, SLC30A6, SLC39A4, SLC6A15, SLC75A1, SLC7A1, SLC8A3, SLC9A7, SLCO1B1, SMAD2, SMAD3, SMAD4, SMARCA4, SMARCAD1, SMARCB1, SMARCC1, SMARCC2, SMARCD1, SMARCE1, SMC4, SMCHD1, SMN1, SMYD2, SMYD4, SNAP47, SNAPC1, SNAPC3, SNAPC4, SNRNP40, SNRNP70, SNRPA, SNRPA1, SNRPB, SNRPC, SNRPD1, SNRPE, SNRPF, SNRPG, SNRPN, SNX13, SNX24, SNX25, SNX27, SNX30, SNX7, SNX8, SOCS6, SOS1, SOS2, SOST, SOX11, SOX2, SOX21, SOX5, SPATS2L, SPC24, SPDEF, SPDL1, SPIN3, SPOPL, SPPL2B, SPTB, SPTLC2, SRARP, SRCIN1, SREK1, SRGAP3, SRP19, SRP68, SRP72, SRPRB, SRRM1, SRSF1, SRSF11, SRSF3, SRSF6, SRSF7, SRSF8, SS18, SSBP3, ST6GALNAC5, STAM, STAMBPL1, STARD7, STAT5B, STBD1, STEAP2, STK24, STK26, STK38L, STRAP, STRBP, STT3A, STT3B, STX10, STX11, STX12, STX16, STX18, STX1A, STX3, STX4, STX5, STX6, STX8, STXBP2, STXBP5, SUPT16H, SUPT20H, SUPT4H1, SURF2, SURF6, SUSD3, SUSD5, SUZ12, SYF2, SYMPK, SYNC, SYNE4, SYT1, SYTL1, TACC3, TACR1, TADA1, TADA2A, TAF1, TAF11, TAF12, TAF3, TAF7, TAF9B, TAFA4, TAFAZZIN, TAOK1, TAS2R41, TASOR2, TBC1D19, TBC1D30, TBC1D32, TBC1D5, TBC1D7, TBCD, TBCK, TBL1XR1, TBL1Y, TBL2, TBPL1, TBX20, TCEAL1, TCF12, TCF20, TCF24, TCF4, TCL1B, TDP2, TDRD3, TEAD2, TEKT4, TELO2, TEN1, TERF1, TESPA1, TEX13A, TEX9, TFDP1, TFDP2, TFDP3, TFEB, TGFB1, TGFBRAP1, TH, THBS2, THEM4, THG1L, THOC1, THOC2, TIMCC, TIMP2, TINF2, TK2, TLE3, TLL1, TLL2, TMCC1, TMCC2, TMCC3, TMCO4, TMEFF1, TMEM102, TMEM120A, TMEM126B, TMEM130, TMEM214, TMEM237, TMEM255A, TMEM258, TMEM51, TMEM94, TMEM97, TMUB1, TMUB2, TNFRSF10A, TNFRSF13B, TNFRSF19, TNFRSF1A, TNFSF11, TNFSF13B, TNIK, TNK2, TNKS2, TOB2, TOMM6, TP53, TP73, TPD52L1, TPGS1, TPM1, TPM2, TPM4, TPP2, TPRN, TRAF3, TRAF6, TRAF7, TRAK2, TRAM2, TRAPPC11, TRAPPC12, TRAPPC13, TRAPPC2L, TRAPPC5, TRAPPC6A, TRAPPC6B, TRAPPC9, TRARG1, TRIM10, TRIM2, TRIM24, TRIM35, TRIM47, TRIM8, TRMT10B, TRMT10C, TRPM3, TRUB2, TSC22D2, TSC22D3, TSC22D4, TSG101, TSNARE1, TSNAX, TTC19, TTC23L, TTC31, TTC8, TTI2, TTLL5, TUBA1B, TUBA1C, TUBB2A, TUBB3, TUBB4B, TULP1, TWIST2, TWSG1, TXLNB, TXNL4A, TXNL4B, U2AF2, UACA, UBB, UBL7, UBTD2, UBXN2A, UBXN2B, UCP2, UGCG, UGT1A10, UGT1A7, UNC119B, UNC13B, UPF3A, UPRT, UQCRB, UQCRQ, USB1, USP16, USP33, USP51, USP8, UTP23, VAMP2, VAMP3, VAMP4, VAMP7, VAPB, VBP1, VHL, VIPAS39, VIPR2, VIRMA, VMP1, VNN2, VPS11, VPS16, VPS18, VPS28, VPS33A, VPS33B, VPS36, VPS37C, VPS41, VPS45, VPS50, VPS51, VPS72, VSIG1, VTI1A, VTN, WASHC3, WBP4, WDR35, WDR5, WDR7, WDR83, WIPF1, WIPF2, WIPF3, WIPI2, WLS, WNT11, WNT3, WNT5A, WRN, WWTR1, XAGE2, XAGE3, XIAP, XPA, XPC, XPNPEP3, XRCC1, XRCC6, XYLT1, YAF2, YARS2, YBEY, YEATS2, YEATS4, YES1, YIPF3, YTHDC2, YWHAE, ZBED1, ZBTB12, ZBTB21, ZBTB25, ZBTB40, ZDBF2, ZDHHC8, ZFP1, ZFP37, ZFP41, ZFY, ZFYVE16, ZGPAT, ZHX1, ZMAT5, ZMYM2, ZMYND19, ZNF2, ZNF264, ZNF324B, ZNF346, ZNF354C, ZNF358, ZNF397, ZNF483, ZNF490, ZNF511, ZNF550, ZNF561, ZNF644, ZNF7, ZNF707, ZNF764, ZNHIT2, ZNRD2, ZNRF4, ZRANB1, ZRSR2, ZSCAN21, ZWILCH
